Paper: PMC5703867
Gene lists read by software from the paper's tables and supplementary files (Rummagene). Names were converted to human gene symbols, whatever the organism studied; row order is not kept.

Column: fimmu-08-01432.nxml--Unnamed_0
Caption: In order to analyze the binding characteristics of the interaction between BKT**1**  BiAcore KD Values for the interactions of BKT130Fc and BKT120Fc with various chemokinesCXCL11CXCL10CXCL9CCL2CCL11CCL5
Genes (6): CCL11 CCL2 CCL5 CXCL10 CXCL11 CXCL9
